Paper: PMC8995420
Source: Rummagene, which extracts columns of genes from supplementary tables. Genes are given as human symbols even where the study used another organism, and not in the table's order.

Column: DataSheet_1.docx-0-Gene
Caption: 2 housekeeping genes: β-actin and OAZ. The sequence of the primers is listed in **Supplementary Table S1**  Click here for additional data file
Genes (6): IFI27, IFI44L, IFIT1, ISG15, RSAD2, SIGLEC1
